Paper: PMC6832630
Gene lists read by software from the paper's tables and supplementary files (Rummagene). Names were converted to human gene symbols, whatever the organism studied; row order is not kept.

Column: viruses-11-00959.nxml--KIR
Caption: major KIR and HLA partnerships that interact to educate NK cells are shown in **Table 1**  Educating KIR-HLA partnershipsInhibitory partnershipsKIR2DL1KIR2DL2KIR2DL3KIR3DL1Activating partnershipsKIR3DS1KIR2DS1KIR2DS2
Genes (7): KIR3DL1, KIR2DL1, KIR2DL2, KIR3DS1, KIR2DL3, KIR2DS2, KIR2DS1
